Paper: PMC8059806 (part 6 of 52)
Gene lists read by software from the paper's tables and supplementary files (Rummagene). Names were converted to human gene symbols, whatever the organism studied; row order is not kept.

Column: pone.0249406.s001.xlsx-105b-Unnamed_1
Genes (2207): AASS, ABCB7, ABCB8, ABCC3, ABCD3, ABHD17C, ABHD2, ABI3BP, ABR, ABT1, ACADM, ACADSB, ACBD3, ACER3, ACIN1, ACLY, ACOT11, ACOT13, ACSM2A, ACSS2, ACSS3, ACTG1, ACTR1A, ACTR2, ACTR8, ACVR2A, ADAM19, ADAMTS6, ADAT1, ADCY6, ADCY7, ADCYAP1, ADCYAP1R1, ADD2, ADD3, ADGRL2, ADH6, ADORA3, ADRM1, ADSS2, AEBP2, AFF1, AFF4, AGGF1, AGMO, AGPAT5, AHCYL2, AIMP1, AK4, AK5, AKAP10, AKAP8, AKIRIN1, AKIRIN2, AKT1S1, ALAS2, ALDH18A1, ALDH3A2, ALDH7A1, ALDH8A1, ALG10, ALG2, ALKBH2, ALOX12, ALOX5AP, AMIGO1, ANAPC5, ANGPTL4, ANGPTL5, ANKH, ANKIB1, ANKRD1, ANKRD13C, ANKRD17, ANKRD27, ANKRD39, ANKRD49, ANKS3, ANLN, ANO10, ANXA4, AOC3, AP1G1, AP1S3, AP3B1, AP3M1, AP5B1, APBB2, APC, APOBEC3A, APOL3, APPL2, APRT, AQP1, AQP4, ARFGAP2, ARFGEF1, ARFIP1, ARFRP1, ARG2, ARHGAP18, ARHGAP25, ARHGAP36, ARHGDIB, ARHGEF2, ARHGEF3, ARL1, ARL10, ARL2, ARL4D, ARL5B, ARL6, ARL6IP5, ARL6IP6, ARMC1, ARMC3, ARMC8, ARMCX2, ARMCX3, ARMCX6, ARPP19, ARRDC1, ARRDC4, ARSB, ART1, ASAH1, ASAP1, ASB15, ASB3, ASCC1, ASPHD2, ASPN, ATAD1, ATAT1, ATF1, ATF3, ATG13, ATG2B, ATG4C, ATL1, ATOH1, ATOX1, ATP1A2, ATP1B4, ATP2A2, ATP6AP2, ATP6V0A1, ATP6V0A2, ATP6V0E1, ATP6V1A, ATP6V1B1, ATP6V1C1, ATP6V1D, ATP6V1G1, ATR, ATRAID, ATXN1, ATXN7L3, AVEN, AZI2, AZIN1, B2M, B3GNT2, B4GALT1, B4GALT4, BAG1, BAG2, BAG4, BAG5, BANF1, BAZ2A, BCAN, BCAR3, BCAT1, BCAT2, BCL10, BCL2L2, BCOR, BEND3, BET1, BEX3, BFAR, BHLHE40, BLCAP, BLOC1S4, BMP2, BMP2K, BMPER, BNIP2, BOLL, BORCS8, BPNT1, BRK1, BRWD1, BTBD19, BTBD8, BTC, BTF3L4, BTG1, BTK, BTRC, BUB1B, BZW2, C11orf52, C1QTNF3, C1R, C1orf216, C3AR1, C5AR2, C6orf89, C8B, C9, CA1, CA13, CA8, CAB39, CABLES1, CACHD1, CACUL1, CALB1, CALCR, CALHM2, CALR3, CAMK2N2, CAMLG, CAMSAP1, CAMTA1, CANX, CAPN3, CAPN5, CAPN8, CAPNS1, CARMIL1, CARNS1, CASP2, CASP3, CASP6, CASP7, CASP8, CAST, CAV1, CAV3, CAVIN1, CBLL1, CBX6, CCDC112, CCDC117, CCDC120, CCDC126, CCDC127, CCDC3, CCDC43, CCDC66, CCDC77, CCDC86, CCDC88C, CCDC90B, CCDC93, CCDC97, CCK, CCL22, CCL24, CCN2, CCNB1IP1, CCND3, CCNI, CCNQ, CCR1, CCR4, CCSER1, CCT4, CD14, CD1A, CD1E, CD247, CD300LG, CD302, CD36, CD37, CD38, CD3E, CD46, CD47, CD53, CD55, CD69, CD86, CDAN1, CDC40, CDC42BPA, CDC42SE2, CDC7, CDCA7L, CDH17, CDH2, CDK2AP1, CDKL1, CDKN1A, CDKN1B, CDKN2AIP, CDKN2B, CDKN2C, CDKN3, CDNF, CDON, CDV3, CELF1, CEMIP2, CENPA, CENPH, CENPI, CENPN, CENPQ, CEP112, CEP120, CEP19, CEP192, CEP20, CEP290, CERS2, CERS3, CERS5, CETN2, CFAP74, CFAP97, CFI, CFTR, CGA, CGRRF1, CHAC1, CHAD, CHD1, CHD3, CHEK1, CHERP, CHIC2, CHMP3, CHORDC1, CHRNA1, CHRNB1, CHST2, CHSY1, CHUK, CHURC1, CIAO2A, CILK1, CIMAP1A, CIPC, CIRBP, CISD1, CISD2, CITED2, CKAP2L, CLCC1, CLCN4, CLDN1, CLDN12, CLDN16, CLEC1A, CLHC1, CLIC2, CLIP1, CLP1, CLUL1, CMBL, CMC2, CMPK1, CMTM4, CMTM5, CNGA1, CNGA3, CNKSR2, CNNM2, CNOT2, CNOT6, CNOT6L, CNOT7, CNOT8, CNOT9, CNTLN, COBL, COG6, COG7, COIL, COL13A1, COL15A1, COL18A1, COL1A2, COL8A1, COL9A3, COLGALT1, COMMD3, COPA, COPS4, COPS8, COQ10B, COQ5, CORO2A, CORO7, COX10, COX15, COX16, COX19, CPEB3, CPEB4, CPLANE1, CPLX3, CPM, CPNE8, CPOX, CPSF2, CPSF6, CR2, CREB1, CREB3L1, CREB3L2, CREBL2, CRHBP, CRIPT, CRIPTO, CRK, CRP, CRYL1, CRYZ, CSE1L, CSGALNACT1, CSMD3, CSNK1A1, CSNK1G3, CSPG5, CSRNP3, CSTF1, CT47B1, CTCF, CTCFL, CTNS, CTTN, CTU1, CTXN3, CUBN, CUL2, CXCL12, CXCL13, CXCL14, CXCL6, CXCR2, CYB5A, CYB5B, CYBB, CYP19A1, CYP2C18, CYP2U1, CYP39A1, CYP4V2, CYP51A1, CYTH2, D2HGDH, DAD1, DAPK3, DAPP1, DBNDD2, DBNL, DCAF12, DCAF17, DCAF6, DCK, DCLK1, DCLRE1A, DCN, DCP1A, DCPS, DCTD, DCTN1, DCTN2, DDX21, DDX27, DDX3X, DDX3Y, DDX52, DDX6, DECR2, DEK, DENND10, DENND11, DENND2B, DENND4A, DHFR, DHRS9, DHX36, DHX40, DHX57, DIAPH2, DIRAS2, DKK2, DKK3, DLG3, DMRTC2, DNAH10, DNAJB11, DNAJB2, DNAJB6, DNAJB7, DNAJC11, DNAJC14, DNAJC16, DNAJC18, DNAJC22, DNAJC24, DNAJC27, DNAJC30, DNAJC5B, DNM1L, DNMBP, DNTT, DOCK7, DOCK8, DOCK9, DOLPP1, DONSON, DOP1A, DPAGT1, DPH5, DPH6, DPP3, DPPA3, DPYD, DR1, DRAM2, DSC1, DSG2, DSG3, DSN1, DSTN, DSTYK, DTNA, DTWD1, DTX1, DUSP10, DUSP12, DUSP19, DUSP3, DYNC1LI1, DYNC2I1, DYNLL1, DYSF, E2F4, E2F6, EAPP, ECHDC1, EDEM2, EEF1AKMT3, EFCAB7, EFHD1, EFHD2, EFNA2, EGLN3, EI24, EIF1, EIF2AK3, EIF4A2, EIF4A3, EIF4E, EIF4G2, EIF4H, EIF5, EIF5A, ELAC1, ELAVL1, ELAVL4, ELF4, ELMO2, ELMOD2, ELN, ELOVL4, ELOVL5, ELP3, EMC3, EME1, EMX2, ENC1, ENDOD1, ENDOV, ENO4, ENOPH1, ENSA, ENTPD5, EOGT, EP400, EPAS1, EPB41L4A, EPCAM, EPHX4, EPM2A, ERAP2, ERBB3, ERCC6L2, ERGIC1, ERLEC1, ERLIN2, ERMN, ESAM, ESCO2, ESD, ESRP1, ESRRA, ETF1, ETFRF1, ETV1, ETV5, EVI2A, EWSR1, EXOC3L4, EXOC5, EXOC6, EXOSC7, F13A1, F2R, FAABTP, FAHD2A, FAM117B, FAM120B, FAM124B, FAM13A, FAM151B, FAM161A, FAM161B, FAM168B, FAM193B, FAM3C, FAM53C, FAM78A, FANCD2, FAP, FAR2, FASLG, FASTKD1, FBF1, FBLIM1, FBXL14, FBXL16, FBXO2, FBXO33, FBXO36, FBXO4, FBXW2, FCHO2, FEM1C, FEN1, FES, FGB, FGD3, FGF13, FGF2, FGFBP1, FGL2, FHL1, FILIP1, FITM2, FKBP14, FKBP5, FLCN, FLNB, FLRT3, FMO2, FMOD, FMR1, FNBP1L, FOLH1, FOXP1, FRMD4A, FRMD4B, FRMD6, FRZB, FSCN1, FSTL1, FUT1, FUT8, FXN, FXR1, FXYD6, FYB1, FZD1, G6PC1, GAB1, GAB3, GABARAPL1, GABARAPL2, GABBR1, GABRA1, GABRB3, GABRD, GABRP, GAD1, GALNT17, GALNT6, GAP43, GAS7, GATA3, GATB, GATM, GBP4, GCA, GCN1, GCNT1, GDA, GDAP1, GDPD1, GEM, GET1, GFOD2, GFRA3, GGH, GGT7, GHRHR, GIMAP1, GIMAP7, GINS1, GIPC1, GJA1, GJB2, GJC1, GLCE, GLDC, GLO1, GLT8D1, GLT8D2, GLTP, GLUD1, GLYR1, GMCL1, GMFB, GNAI1, GNAT2, GNB5, GNG4, GNG7, GNPTAB, GNS, GOLGA4, GOLM2, GOLT1B, GORASP2, GOSR2, GPAM, GPATCH2, GPBP1, GPC4, GPD2, GPHN, GPM6B, GPN1, GPR17, GPR183, GPR52, GPR6, GPR85, GPT2, GPX5, GPX7, GRB10, GRB14, GRIA2, GRIPAP1, GRPEL2, GRSF1, GSDME, GSKIP, GSTM4, GTF2F2, GTF2H3, GTF2IRD2, GTPBP10, GUCY1A1, GUSB, GYPC, H1-3, H2AC25, H2AZ1, H2AZ2, H2BC3, H3-3A, HACD3, HACE1, HADHB, HAND1, HAND2, HAO2, HAPLN1, HARBI1, HAS2, HASPIN, HAUS5, HAUS8, HAVCR2, HBEGF, HBP1, HBS1L, HCFC2, HDAC1, HDDC3, HEATR1, HECW2, HEMK2, HERPUD2, HES5, HESX1, HEY2, HIF3A, HIPK3, HLCS, HLTF, HMBOX1, HMGCR, HMGN1, HMGN4, HMGXB4, HNMT, HNRNPA1, HNRNPD, HNRNPH1, HNRNPH2, HNRNPK, HNRNPL, HNRNPLL, HNRNPM, HNRNPR, HNRNPU, HOXA3, HOXA4, HOXC8, HOXD10, HP1BP3, HPRT1, HSD11B1L, HSD17B13, HSD17B7, HSDL1, HSPA1L, HSPA4, HSPD1, HSPH1, HTATIP2, HTR2A, IARS2, IBA57, IDH3A, IER3IP1, IFNAR1, IFNAR2, IFT70A, IGF2BP3, IGFBPL1, IGSF23, IKZF1, IKZF5, IL27, IL2RA, IL3, IMPACT, INA, INPPL1, INSIG1, INVS, IP6K2, IPO5, IPO9, IQGAP1, IRAG1, IRAK3, IRAK4, IRF1, IRF8, IRX5, ISM1, IST1, ISY1, ITCH, ITFG1, ITGA5, ITGAE, ITGB1, ITGB1BP1, ITGB8, ITK, ITLN2, ITPR1, ITPRID2, ITPRIP, IWS1, IYD, JAM2, JAM3, JAZF1, JCAD, JMJD1C, JPT1, JUN, KARS1, KAT7, KCNA2, KCNE4, KCNIP2, KCNJ2, KCNK2, KCNMB4, KCTD1, KCTD18, KCTD20, KCTD9, KDR, KHDC4, KIAA1143, KIAA1549, KIF11, KIF17, KIF18A, KIF18B, KIF23, KIF2A, KIF3B, KIF3C, KIT, KLF11, KLF6, KLHDC2, KLHL13, KLHL18, KLHL2, KLHL20, KLHL29, KLHL33, KLHL5, KLHL7, KLHL8, KLK7, KMT2E, KNG1, KPNA1, KRAS, KRR1, KRT25, KRT26, KRT28, KRT4, KRT73, KRT85, KYAT1, L2HGDH, LAMP2, LAMTOR3, LANCL1, LAPTM5, LARP1, LASP1, LATS1, LAX1, LBH, LBX1, LCORL, LDAF1, LEAP2, LEMD2, LEP, LEPROT, LETMD1, LHFPL2, LHX2, LHX8, LHX9, LIMA1, LIMCH1, LIN52, LIN7C, LIX1, LIX1L, LMO3, LMO4, LMO7, LONRF3, LOX, LPAR3, LPCAT3, LPGAT1, LRATD2, LRIF1, LRIG2, LRP12, LRP2BP, LRR1, LRRC10, LRRC2, LRRC20, LRRC59, LRRN4CL, LSM12, LSM6, LY75, LYPD1, LYPLAL1, LYSMD3, LYZL6, LZTS3, M6PR, MACO1, MAD2L1, MAFG, MAGEB16, MAGEE2, MAGEF1, MAGEH1, MAK16, MAL2, MANBA, MANF, MAOB, MAP1LC3B, MAP1LC3C, MAP3K7, MAP3K8, MAPK15, MAPK8, MARCHF7, MARCHF8, MARK1, MASP1, MASP2, MAT1A, MATN2, MATR3, MBL2, MBLAC2, MC2R, MCC, MCHR1, MCL1, MCM7, MCRIP2, MCUB, MDFIC, MDP1, MED20, MED26, MED4, MED6, MEF2A, MEF2D, MEGF10, MEIG1, MEIS3, MELK, MEOX2, MEST, METAP1D, METTL15, METTL16, MFAP3, MFSD6L, MGRN1, MGST1, MGST3, MIA3, MID1, MIER1, MIGA2, MINAR2, MINDY3, MINK1, MINPP1, MIPEP, MIS12, MKNK1, MLH1, MLX, MMADHC, MMP13, MMP2, MMP20, MMP7, MMRN1, MMS22L, MNS1, MOB1A, MOB3A, MOB3B, MOB3C, MOB4, MOCS2, MOSPD1, MOSPD2, MPDU1, MPO, MPP1, MPPED2, MPZL1, MPZL2, MRFAP1, MRM2, MRO, MROH1, MRPL11, MRPL20, MRPL42, MRPL50, MRPL51, MRPL53, MRPL57, MRPS10, MRPS21, MRRF, MRS2, MSANTD4, MSL1, MSL3, MSR1, MSRA, MSX1, MT1E, MTARC1, MTCH2, MTDH, MTFR2, MTHFS, MTMR10, MTMR11, MTMR3, MTMR4, MTMR6, MTMR9, MTSS1, MTTP, MTX2, MUC15, MVB12A, MX2, MXD1, MXI1, MYB, MYBPC1, MYC, MYL9, MYLIP, MYNN, MYO1B, MYO1F, MYOZ3, N4BP2L1, NAA15, NAA30, NAA50, NAB1, NAE1, NAIF1, NAP1L1, NAP1L4, NAP1L5, NAPEPLD, NAPG, NARF, NARS1, NAT10, NBEAL1, NCAM2, NCAN, NCAPG2, NCBP1, NCDN, NCEH1, NCF2, NCF4, NCK2, NCKAP1L, NCOA7, NDEL1, NDFIP2, NDP, NDRG1, NDST1, NDST3, NDUFAF4, NDUFC1, NEDD1, NEDD4L, NEIL2, NEK4, NEK6, NEU1, NEURL2, NEUROD6, NFE2, NFE2L1, NFE2L2, NFIA, NFIL3, NFKBIZ, NFS1, NGFR, NHERF4, NHLRC2, NIPSNAP3A, NIT1, NLRP5, NLRX1, NME1, NME3, NMT2, NMUR2, NNT, NOD2, NOL10, NOL4, NOL8, NOXA1, NPAT, NPC1, NPC2, NPHP3, NPL, NPPC, NR1H4, NR4A2, NRAS, NRBF2, NRBP2, NRIP3, NRN1, NSDHL, NSF, NSFL1C, NSG2, NSL1, NSMCE1, NTAQ1, NTN4, NUBP1, NUBP2, NUCLEOLIN, NUDCD1, NUDT13, NUDT16, NUDT3, NUDT4, NUDT5, NUDT6, NUDT9, NUMBL, NUP155, NUP43, NUP58, NUSAP1, OAZ2, OCIAD1, OCIAD2, OCRL, OGDH, OGFR, OLA1, OLFM3, OLFML1, OLR1, OOSP1, OPALIN, ORAI3, ORC2, OSBPL11, OSGEP, OSTM1, OSTN, OTC, OXCT1, OXNAD1, OXTR, P2RY12, P2RY2, P3H2, P4HB, PAAF1, PACSIN1, PAFAH1B2, PAFAH2, PAH, PAIP2, PAK5, PALB2, PALM2AKAP2, PALMD, PAQR3, PARD6G, PARK7, PARP16, PATZ1, PAXBP1, PAXIP1, PBK, PCCA, PCCB, PCDH18, PCDH8, PCDHB11, PCF11, PCGF5, PCIF1, PCLAF, PCMTD1, PCMTD2, PCNA, PCNP, PCNT, PCNX2, PCOLCE2, PCTP, PDCD6, PDCL3, PDE1B, PDE5A, PDE6A, PDE6C, PDGFB, PDGFRA, PDHX, PDIA3, PDIA6, PDK3, PDK4, PDRG1, PDXDC1, PEF1, PELI1, PEPD, PERP, PEX1, PEX11A, PEX13, PEX26, PEX5, PFKFB2, PFKFB3, PFN2, PGAM1, PGAP4, PGD, PGK1, PGPEP1, PGRMC1, PGRMC2, PGS1, PHETA2, PHF12, PHF19, PHF2, PHF20, PHF20L1, PHF7, PHKG1, PHLDB2, PHOSPHO1, PIAS3, PID1, PIGR, PIGX, PIGY, PIK3CG, PIK3IP1, PIPOX, PISD, PITPNB, PKD2, PKIA, PKLR, PKN2, PKP2, PLA2G12A, PLA2R1, PLCXD3, PLEKHB1, PLEKHF2, PLG, PLIN1, PLIN5, PLOD2, PLP1, PLPP2, PLPP7, PLRG1, PLSCR4, PLXNC1, PMPCA, PMPCB, PNCK, PNKD, PNMA2, PNPLA1, POC1B, PODXL, POFUT2, POGK, POGLUT1, POLD4, POLDIP2, POLE3, POLL, POLR1E, POLR1G, POLR2K, POLR3GL, POMK, POMP, PON3, PPARG, PPARGC1A, PPFIA1, PPHLN1, PPIE, PPIH, PPIL1, PPIL4, PPIP5K1, PPIP5K2, PPM1B, PPM1K, PPP1CB, PPP1R13L, PPP1R14C, PPP1R14D, PPP1R16B, PPP1R37, PPP1R3E, PPP1R8, PPP2R2A, PPP2R2B, PPP2R3A, PPP2R5B, PPP2R5D, PPP2R5E, PPP6C, PPP6R3, PRDM1, PRDM8, PRDX3, PRDX6, PREB, PRICKLE1, PRKAA1, PRKACB, PRKAG3, PRKCB, PRKCD, PRMT3, PRND, PRNP, PRP4K, PRPF18, PRPF38A, PRPF39, PRPS1, PRPSAP2, PRR11, PRR3, PRR5L, PRSS35, PRUNE1, PRUNE2, PSMA4, PSMB11, PSMC3IP, PSMD11, PSMD12, PSMD14, PSMD5, PSME4, PTAFR, PTCD3, PTGDR, PTGES3, PTGR1, PTK2, PTPN1, PTPN11, PTPN14, PTPN3, PTPN5, PTPRG, PTPRK, PTPRZ1, PTS, PTTG1IP, PUDP, PUM1, PUS10, PUS7, PXMP4, PYCR1, PYROXD1, QDPR, RAB10, RAB11A, RAB12, RAB13, RAB18, RAB1B, RAB22A, RAB29, RAB2A, RAB2B, RAB33B, RAB35, RAB3C, RAB3GAP2, RAB40C, RAB4B, RAB5A, RAB6A, RAB8B, RABEP1, RABGAP1L, RAD17, RAD21, RAD51AP1, RAD51B, RAE1, RALGAPA1, RALGAPB, RAMAC, RANBP1, RANBP10, RANGAP1, RAP2A, RAP2B, RAP2C, RAPGEF2, RASA3, RASAL3, RASEF, RASGEF1B, RASGRP3, RAVER2, RB1, RB1CC1, RBBP5, RBM17, RBM18, RBM23, RBM46, RBM5, RBM7, RBM8A, RBMX, RBP4, RCAN1, RCAN3, RCBTB1, RCBTB2, RCC1L, RDX, REDIC1, REEP1, REEP3, REEP5, RELCH, RERG, RERGL, RETN, RETREG2, RFC5, RFT1, RFX7, RFXAP, RGS16, RGS18, RGS3, RGS5, RGS7BP, RGS8, RHEB, RHOB, RHOH, RHPN2, RIC8A, RICTOR, RILPL1, RIMS2, RIOK3, RIOX1, RIPK4, RIT1, RLIM, RNASE4, RNASET2, RND1, RND3, RNF11, RNF114, RNF128, RNF168, RNF170, RNF185, RNF19A, RNF214, RNF44, RNF6, RNMT, RPA3, RPE65, RPGRIP1L, RPL12, RPL15, RPL4, RPRD1B, RPS26, RPS6KA1, RPS6KC1, RPUSD3, RRAGA, RRAGC, RRN3, RRP15, RSAD2, RSL1D1, RSL24D1, RSPRY1, RSRC2, RSRP1, RSU1, RTF1, RTN4, RUBCNL, RUMY1, RUNDC3B, RUNX1T1, RWDD3, RYR3, S100A14, SACM1L, SAR1B, SART1, SASS6, SCARB1, SCARB2, SCFD2, SCN4B, SCN9A, SCO1, SCOC, SCRN1, SDCBP, SDHAF3, SEC13, SEC14L2, SEC23A, SEC24A, SEH1L, SELENOT, SELPLG, SEMA4F, SEMA4G, SEMA6D, SENP2, SENP3, SENP6, SENP7, SEPTIN7, SERPINA5, SERPINB2, SERTAD4, SETMAR, SETX, SF3A1, SF3B1, SFRP1, SFRP2, SFT2D1, SFT2D2, SFTPA1, SFXN1, SFXN4, SGCB, SGO1, SGPP1, SH3BGR, SH3BGRL, SH3BP4, SH3GL2, SH3RF3, SHCBP1, SHD, SHISA2, SHOC2, SHQ1, SIAH1, SIDT2, SIK2, SIK3, SIKE1, SIPA1, SIRAL2, SIRT1, SIRT7, SKA3, SKAP2, SLC14A1, SLC17A1, SLC17A6, SLC19A1, SLC19A3, SLC1A1, SLC1A4, SLC20A1, SLC22A5, SLC25A12, SLC25A13, SLC25A15, SLC25A24, SLC25A26, SLC25A31, SLC25A32, SLC25A34, SLC25A35, SLC25A44, SLC25A51, SLC26A3, SLC27A6, SLC28A2, SLC29A1, SLC2A2, SLC2A3, SLC30A3, SLC30A6, SLC31A1, SLC31A2, SLC35A3, SLC35A5, SLC35B1, SLC35E3, SLC35F5, SLC37A2, SLC37A3, SLC38A10, SLC38A2, SLC38A7, SLC39A14, SLC39A6, SLC39A8, SLC3A1, SLC40A1, SLC43A3, SLC46A2, SLC48A1, SLC49A4, SLC4A7, SLC5A1, SLC5A11, SLC68A1, SLC6A1, SLC6A15, SLC71A2, SLC7A10, SLC7A6, SLC7A8, SLC8B1, SLC9A6, SLCO1A2, SLCO1B3, SMAD4, SMAD5, SMARCAD1, SMPX, SNAP23, SNAP25, SNAPC1, SNRPB2, SNRPC, SNU13, SNX10, SNX20, SNX24, SNX27, SNX3, SNX4, SOBP, SOCS2, SOCS4, SOCS5, SORL1, SOX6, SP1, SPA17, SPAG11B, SPAG9, SPATA18, SPATA2, SPATA6L, SPATS2, SPATS2L, SPG11, SPG21, SPIC, SPIN1, SPIN2B, SPN, SPOCK1, SPOCK2, SPSB4, SPTA1, SPTSSA, SRD5A1, SRFBP1, SRP19, SRPK1, SRSF2, SRSF3, SRSF6, SRXN1, ST3GAL1, ST3GAL6, ST6GAL2, ST6GALNAC2, ST7L, ST8SIA6, STAC, STAG2, STAP1, STAR, STAT2, STAU2, STC1, STIM1, STING1, STK17B, STK26, STK3, STK33, STK35, STK38, STK39, STMN2, STMP1, STON1, STRADB, STRBP, STRC, STX12, STX17, STX1A, STX7, STXBP1, SUB1, SUCLG2, SUGP2, SULT2A1, SULT4A1, SUMF1, SUMO1, SUPT16H, SUPT6H, SUPT7L, SV2B, SVBP, SVIL, SVOP, SYAP1, SYCP2L, SYCP3, SYF2, SYK, SYNDIG1L, SYNGR2, SYNJ1, SYNM, SYNPR, SYNRG, SYPL1, SYT11, SYT13, SYT4, TAC1, TACC2, TACR3, TAF11, TAF13, TAF1A, TAF4, TAF7, TAF8, TAMALIN, TANK, TAP2, TARDBP, TAT, TBC1D1, TBC1D14, TBC1D20, TBC1D4, TBC1D8, TBCEL, TBK1, TBX19, TBX21, TCEAL1, TCF12, TCF15, TCF7, TCP11L2, TCTN1, TDG, TDRD10, TEC, TECTB, TERF1, TEX12, TEX14, TEX261, TEX9, TF, TFAP2A, TFAP2C, TFAP4, TFCP2, TFCP2L1, TFE3, TGDS, TGFB3, TGFBR2, TGM1, TGM2, TGM5, TGOLN2, THAP1, THAP2, THAP6, THBD, THBS1, THEMIS, THG1L, THOC1, THUMPD2, TICAM2, TIFA, TIMM22, TIMM23, TINAG, TIPE1, TJP2, TK1, TLCD5, TLK2, TM4SF1, TM4SF20, TM6SF1, TM9SF3, TMBIM4, TMC4, TMCC3, TMED10, TMED3, TMEFF2, TMEM106B, TMEM106C, TMEM120B, TMEM128, TMEM129, TMEM130, TMEM139, TMEM143, TMEM14A, TMEM156, TMEM168, TMEM17, TMEM182, TMEM184B, TMEM215, TMEM218, TMEM220, TMEM222, TMEM229B, TMEM230, TMEM237, TMEM35A, TMEM38A, TMEM43, TMEM44, TMEM45A, TMEM50A, TMEM65, TMEM81, TMEM87A, TMEM97, TMOD2, TMPO, TMPRSS13, TMTC1, TMTC4, TMX1, TMX3, TNFAIP8, TNFSF18, TOB2, TOMM20, TOR1AIP2, TOX, TP53RK, TPD52L1, TPK1, TPM2, TPM3, TPM4, TPT1, TRA2A, TRA2B, TRAPPC6B, TRARG1, TRAT1, TRIAP1, TRIB1, TRIM2, TRIM21, TRIM49, TRIM52, TRIM6, TRIM9, TRIT1, TRMT13, TRMT1L, TRMT5, TRMU, TRPM7, TRPS1, TSC22D2, TSFM, TSKU, TSLIG3A, TSNAX, TSPAN13, TSPAN3, TSPAN33, TSPAN6, TSPAN7, TSPYL2, TTC13, TTC14, TTC22, TTC9C, TTLL11, TTLL12, TTYH2, TUBGCP4, TVP23B, TWSG1, TXN, TXNDC12, TXNDC15, TYK2, TYR, TYRP1, UAP1, UBA1, UBA5, UBA6, UBE2D2, UBE2N, UBE2V1, UBE2Z, UBE3A, UBLCP1, UBR2, UBR3, UBR5, UBR7, UBXN2A, UBXN4, UGDH, UGT8, UPK1B, UPK3B, UQCC1, URB1, USF1, USF2, USH2A, USO1, USP12, USP14, USP20, USP33, USP38, USP46, USP53, UTP11, UTP15, UTP23, UTP6, VAMP1, VAMP2, VASP, VAV3, VCL, VCP, VIP, VIPR1, VMA21, VNN2, VPS13D, VPS25, VPS36, VPS45, VPS4A, VPS4B, VPS54, VRK1, VSIG1, VSNL1, VSTM2A, VSX1, VTA1, WAPL, WARS2, WASF1, WDFY2, WDR20, WDR26, WDR48, WDR75, WEE1, WFIKKN2, WIPF1, WIZ, WLS, WNT2, WRN, WWP1, WWP2, XPO1, XPO4, XRN2, XXYLT1, YAF2, YARS2, YES1, YIPF6, YIPF7, YRDC, YTHDC2, YTHDF1, YTHDF3, YWHAB, YWHAE, YWHAQ, YWHAZ, ZBP1, ZBTB21, ZBTB44, ZBTB6, ZC3HAV1, ZC3HC1, ZC4H2, ZCCHC3, ZCCHC9, ZDHHC14, ZDHHC2, ZDHHC3, ZDHHC5, ZFAND1, ZFAND4, ZFX, ZGRF1, ZIC2, ZMAT2, ZMYM5, ZMYM6, ZMYND8, ZNF133, ZNF135, ZNF148, ZNF189, ZNF19, ZNF2, ZNF200, ZNF286A, ZNF292, ZNF3, ZNF304, ZNF34, ZNF383, ZNF385A, ZNF419, ZNF423, ZNF451, ZNF48, ZNF483, ZNF500, ZNF502, ZNF526, ZNF527, ZNF565, ZNF576, ZNF667, ZNF677, ZNF7, ZNF706, ZNF710, ZNF750, ZNF75A, ZNF891, ZNHIT3, ZPBP2, ZSWIM7, ZWILCH, ZYG11B, ZZZ3

Column: pone.0249406.s001.xlsx-193b-Unnamed_1
Genes (1497): AARD, AASS, ABAT, ABCA12, ABCA3, ABCA9, ABCD4, ABCE1, ABI3BP, ABTB3, ACBD7, ACER3, ACP2, ACSS2, ACSS3, ACTB, ACTR2, ACVRL1, ADAM19, ADAMTS1, ADCY6, ADGRD1, ADGRL2, ADGRL3, ADGRL4, ADIPOR2, ADORA2B, ADPRS, ADRA1A, ADRM1, AFF1, AGER, AGGF1, AGO1, AGPAT1, AGTRAP, AJUBA, AK3, AKAP1, AKAP10, AKAP4, AKIRIN1, AKIRIN2, ALDH18A1, ALDH1A2, ALDH1L1, ALDH3A2, ALDH4A1, ALKBH5, ALS2CL, AMIGO1, ANGPTL4, ANHX, ANK3, ANKH, ANKIB1, ANKRD13C, ANKRD39, ANKRD46, ANKRD54, ANKS3, ANKS4B, ANKZF1, ANXA11, ANXA5, AOAH, AP2M1, AP3D1, AP5M1, APBA2, APH1A, APOL3, APP, AQP1, AQP4, ARFIP1, ARHGAP12, ARHGAP18, ARHGAP35, ARHGAP36, ARHGAP4, ARHGDIA, ARHGEF11, ARHGEF2, ARL4D, ARLN, ARMC1, ARMC6, ARMCX2, ARMCX3, ARPC5, ARRDC2, ASAP1, ASAP2, ASB13, ASB16, ASB8, ASCC2, ASF1B, ASPA, ASZ1, ATG101, ATG14, ATOH8, ATP10B, ATP13A3, ATP2C2, ATP5F1A, ATP5F1D, ATP5F1E, ATP5PB, ATP6V0A1, ATP6V0C, ATP6V1A, ATP6V1B2, ATP8B3, ATXN7L3, ATXN7L3B, AVPR2, B3GNT2, B3GNT3, B4GALNT1, B4GALNT3, B4GALT3, BAALC, BACE1, BAD, BANF1, BAZ1B, BAZ2A, BBS5, BBX, BEND5, BFAR, BHLHE40, BIN1, BLCAP, BLOC1S2, BLVRA, BRAF, BRPF1, BSG, BTG2, C1QBP, C1QTNF1, C1QTNF6, C1R, C1orf122, C2, C20orf96, C6orf89, C9, CAB39, CABP2, CACNG1, CACYBP, CADM2, CADPS2, CALB1, CALCOCO1, CALHM4, CALR3, CALU, CAMK2G, CAMK2N2, CAMTA1, CANX, CAP1, CAPN3, CAPN5, CAPRIN1, CARD11, CASC3, CASQ2, CASZ1, CATSPERT, CAVIN1, CBFA2T2, CBFB, CBS, CBX1, CBX6, CBY1, CCAR2, CCDC117, CCDC120, CCDC127, CCDC137, CCDC152, CCDC180, CCDC186, CCDC77, CCDC80, CCDC85C, CCL22, CCN2, CCNC, CCND3, CCNQ, CCNT2, CCR7, CCR9, CD151, CD46, CD82, CD86, CDC23, CDC42BPA, CDC42BPG, CDC42EP3, CDC42EP4, CDC42SE1, CDC42SE2, CDC50A, CDCA7, CDCA8, CDK18, CDK2AP1, CDKN1A, CDKN2AIP, CDKN2C, CDR2, CDV3, CEACAM19, CELF1, CELF3, CEMIP2, CENPK, CENPO, CEP19, CEP95, CFAP97, CHD1L, CHD3, CHMP1A, CHMP2A, CHMP3, CHMP6, CHRM4, CHRNA1, CIAO1, CILK1, CILP2, CIRBP, CLCN2, CLCN7, CLDN12, CLDN19, CLDN2, CLDN3, CLDN4, CLDND1, CLHC1, CLIC1, CLIP1, CLYBL, CMC1, CMTM7, CNBP, CNKSR1, CNKSR3, CNOT6, CNP, CNR2, COASY, COG4, COL3A1, COLEC12, COLQ, COMMD9, COPS5, COPZ1, COQ5, COTL1, COX14, COX19, CPA3, CPM, CPNE3, CPT2, CRABP1, CREBL2, CREBRF, CREG1, CRELD1, CRIPTO, CRISP3, CRISPLD2, CRK, CRLS1, CRP, CRTC2, CRYBA4, CSDC2, CSDE1, CSE1L, CSF1R, CSN3, CSNK1D, CSNK1G1, CSPG4, CST7, CTNS, CTPS1, CTSB, CTSD, CTSZ, CUL4B, CXCL10, CXCL2, CYP19A1, CYP2R1, CYTH1, DAGLB, DAP, DAPK3, DAZAP2, DBF4, DBNL, DCAF17, DCAF7, DCPS, DCSTAMP, DCUN1D4, DCXR, DDN, DDX11, DDX19A, DDX23, DDX47, DDX6, DELE1, DENND10, DENND1A, DENND2B, DENND2D, DERL2, DEXI, DGAT2, DGAT2L6, DHCR7, DHX9, DIAPH2, DIRAS2, DIRAS3, DIS3L, DIXDC1, DLC1, DLG5, DLL4, DLX6, DNAH11, DNAH5, DNAJB9, DNAJC13, DNAJC16, DNAJC24, DNAJC27, DNAJC5G, DNMBP, DOK2, DOLPP1, DPH2, DPH3, DPM3, DPP9, DPT, DPY19L1, DPYSL2, DPYSL5, DRC4, DRD2, DTX3L, DUS1L, DUSP26, DUSP3, DYM, DYNLL2, E2F6, EAF1, EBAG9, ECHDC1, ECHDC2, ECSCR, ECT2, EDC4, EDN1, EDNRA, EEF1E1, EFCC1, EFHD1, EFHD2, EFNA4, EGLN2, EID1, EIF3B, EIF3L, EIF4G2, ELAVL1, ELAVL4, ELMO2, ELOVL5, EMC10, EMCN, EME1, ENC1, ENPP4, ENTPD1, ENTR1, EOGT, EPB41L3, EPB41L4B, EPHX3, EPN1, EPO, EPS15, EPS8L1, ERAL1, ERLIN1, ERO1B, ERRFI1, ESAM, ESF1, ESM1, ESRP1, ESX1, ESYT1, ETV5, EVI5L, EXTL1, EZH1, EZR, F13A1, F2RL2, FA2H, FAABTP, FABP3, FABP9, FADS2, FAF2, FAM117B, FAM13A, FAM162B, FAM168B, FAM177A1, FAM184B, FAM234B, FAM81A, FARP1, FARSA, FBXL12, FBXL15, FBXL16, FBXL20, FBXO3, FBXO36, FBXO7, FBXW4, FCER1G, FCHO2, FCHSD2, FCSK, FDFT1, FDXR, FEM1C, FERMT1, FGD5, FGF11, FGF2, FGFR1, FHOD1, FIBIN, FITM2, FKBP1B, FKBP5, FKBP9, FLRT3, FLT4, FMNL3, FOCAD, FOSB, FOXO4, FOXS1, FTCD, FTO, FUT8, FXR1, GABARAPL1, GABARAPL2, GABRA4, GABRE, GAL3ST4, GALM, GALNT1, GAN, GAPDHS, GARNL3, GATA4, GBA2, GBGT1, GCDH, GCHFR, GCN1, GCSH, GDAP1, GDAP1L1, GDF10, GFER, GFOD2, GGA2, GGCX, GGT7, GHRHR, GIGYF2, GIN1, GIPC1, GIT2, GJA1, GJA5, GJB1, GJB3, GLS2, GMFB, GNA11, GNA15, GNAI1, GNAO1, GNAT1, GNG7, GNPDA1, GNS, GOLGA1, GOLGA7, GOLGB1, GOLPH3, GOLPH3L, GON4L, GOSR2, GPA33, GPATCH4, GPKOW, GPR37L1, GPR61, GPRC5C, GPT, GRB10, GRB7, GRHL1, GRK1, GSN, GSTM1, GSTM2, GSTM4, GTF2I, GTF3A, GTF3C1, GYS1, H1-4, H2BC21, HACD3, HADHA, HAND1, HAUS5, HBEGF, HBP1, HCLS1, HEATR1, HEBP1, HECTD3, HECW1, HES2, HINFP, HMG20A, HMGCR, HMOX2, HOXA4, HOXB4, HOXB9, HOXC4, HPCAL4, HPS1, HPS4, HRAS, HSD17B12, HSDL1, HSPB6, HTR2A, IER2, IER3, IFRD1, IFT20, IGF2BP3, IGFBP5, IGFBPL1, IHH, IKZF5, IL11RA, IL21R, IL22RA1, IL2RA, IL37, IL6R, ILF2, IMMT, IMP3, IMPA1, IMPACT, ING2, INPP5K, INPPL1, INTS4, IP6K2, IPO8, IRAG1, IRAK1, IRAK4, IRF1, IRF5, ISCA1, ISL2, ISM1, ITGA3, ITGA6, ITGA8, ITGAE, ITGB8, ITPRIP, IVD, IVL, IYD, JAK1, JARID2, JDP2, KANK2, KANK4, KAT7, KAT8, KCNAB1, KCNC1, KCNC4, KCNE4, KCNIP2, KCNJ10, KCNJ11, KCNJ13, KCNJ2, KCNK2, KCNMB4, KCTD11, KCTD15, KCTD20, KCTD5, KCTD7, KDM3B, KDM5C, KDR, KERA, KHDRBS3, KIAA0930, KIF17, KIT, KLF10, KLF9, KLHL18, KLHL2, KLHL21, KLHL27, KLHL31, KLHL33, KMT2E, KRR1, KRT33A, KRT86, KYAT1, L1CAM, L3MBTL3, LAD1, LAMB2, LAMP2, LAMTOR1, LAPTM5, LASP1, LAT, LCMT1, LCORL, LDAF1, LDLR, LDLRAP1, LEMD2, LENG8, LGMN, LIMK2, LIN7C, LITAF, LIX1, LIX1L, LMBR1, LMTK2, LNX2, LPAR3, LPL, LRATD1, LRATD2, LRG1, LRIF1, LRRC10B, LRRC20, LRRC45, LRRTM2, LSM12, LSM5, LTBP2, LTBP3, LYPLAL1, LYSET, LYSMD1, LYST, LZTS3, MADD, MAFG, MAMDC2, MAN1A1, MAN2A2, MAP3K11, MAP6D1, MAPK10, MAPK12, MAPK14, MAPK8, MAPKAPK3, MAPRE3, MAPT, MARCHF7, MARCHF8, MARF1, MASP1, MAT1A, MBLAC1, MCFD2, MCL1, MCOLN1, MED13L, MED14, MED18, MED21, MED9, MESD, METTL27, MFAP3, MGST2, MICALL1, MID1, MIER1, MIGA2, MKRN1, MLLT3, MLST8, MME, MMP1, MMP15, MMP16, MMP19, MMP9, MOB3C, MOB4, MOCS1, MON1B, MORN3, MOSPD2, MPC1, MPHOSPH8, MPP7, MPV17L, MPZL1, MPZL2, MRO, MRPL16, MRPL51, MRPS18B, MRRF, MRTFB, MSANTD4, MSR1, MTA2, MTCH2, MTCP1, MTF1, MTHFD2, MTHFR, MTIF3, MTMR3, MTMR4, MTSS1, MTUS2, MUC1, MXD1, MXI1, MXRA8, MYADML2, MYB, MYL11, MYL2, MYL3, MYLIP, MYNN, MYO15B, MYO1D, MYO5B, MYO9B, MYOG, NADK, NAGA, NAIF1, NAP1L4, NAPB, NAT9, NBEAL1, NCAN, NCEH1, NDE1, NEIL2, NEK6, NEO1, NET1, NEURL1, NFKBIE, NFKBIL1, NFKBIZ, NHERF4, NHP2, NINJ1, NKIRAS1, NKPD1, NKRF, NKX2-3, NLRC5, NLRP9, NLRX1, NMB, NOS3, NPC2, NPEPPS, NPY, NR6A1, NRAS, NRIP3, NRSN1, NSDHL, NSF, NTAQ1, NTNG2, NUCKS1, NUDCD3, NUDT4, NUP188, OAS2, OASL, OLFML3, OMG, OPCML, OPTC, ORMDL1, OS9, OSTN, OTUB2, OVOL1, OXR1, P2RX4, P2RY13, P2RY14, P2RY2, PAFAH1B2, PAM, PANK3, PANX2, PAQR8, PARN, PARP12, PARP16, PARP4, PASK, PATZ1, PC, PCDHA13, PCDHGC3, PCED1A, PCGF2, PCIF1, PCMTD2, PCNP, PCP4L1, PDE1A, PDE2A, PDE4B, PDE6A, PDGFRB, PDIA6, PDXK, PEBP4, PEF1, PEX11A, PEX11G, PEX14, PFDN1, PGAP3, PGK1, PGPEP1, PHACTR4, PHC2, PHETA2, PHF13, PHKG2, PI4K2A, PID1, PIGM, PIGU, PILRA, PIMREG, PIP5K1A, PIPOX, PIR, PITPNA, PITPNB, PLA2G2F, PLAT, PLAU, PLCL2, PLEKHA6, PLEKHB2, PLEKHD1, PLEKHJ1, PLET1, PLPBP, PLXDC1, PM20D1, PMF1, PMM1, PNMA2, PNPLA1, PNPO, PNRC2, POFUT2, POLA2, POLD4, POLDIP3, POLE3, POLR1A, POLR1D, POLR2D, POLR3A, POLR3E, POLR3H, POMT2, PON3, POP4, POU6F2, PPARGC1A, PPIE, PPIL4, PPP1R16A, PPP1R16B, PPP1R1B, PPP2R5B, PPP2R5C, PPT1, PRDM1, PRDM8, PRDX5, PREB, PRELP, PRKAG3, PRKCQ, PRKCSH, PRMT2, PRPH, PSAP, PSAT1, PSEN1, PSMB7, PSMD11, PSME3IP1, PSRC1, PSTPIP1, PSTPIP2, PTAFR, PTBP1, PTBP3, PTCH1, PTDSS1, PTGER4, PTH, PTK2, PTK7, PTN, PTPA, PTPN7, PTPRK, PTPRN, PTTG1IP, PTX3, PYROXD1, QSOX1, RAB22A, RAB25, RAB29, RAB35, RAB36, RAB39B, RAB40B, RAB40C, RAB5A, RAB6B, RAB8B, RABEP1, RABGAP1, RABL2B, RAC2, RAD51AP1, RALB, RALGAPB, RALY, RANBP10, RAPGEF2, RARG, RARRES2, RASA3, RASD2, RASSF1, RAX2, RBBP9, RBFOX3, RBM43, RBPMS2, RBX1, RCAN3, RCC1L, RCOR3, RDH12, RDH13, RDH16, REEP2, RER1, RETREG2, RFC5, RFTN1, RFX2, RGR, RGS16, RGS8, RHBDD2, RHCG, RHOB, RHOJ, RHOT2, RIBC1, RILPL1, RIMS2, RINT1, RNASET2, RNF135, RNF144B, RNF185, RNF19A, RNF20, RNF43, ROR2, RPH3AL, RPL22L1, RPS6KA1, RPS6KB2, RPS9, RRAGB, RRAGC, RSPH3, RSPRY1, RTF1, RTL8C, RUNX1T1, RUSC2, RWDD3, RXRB, S1PR1, S1PR2, SAE1, SAMD12, SARS2, SASS6, SBSPON, SCAMP5, SCIMP, SCO1, SCRN1, SCYL3, SDHA, SDHAF3, SDS, SEC16B, SEC31A, SEH1L, SELENON, SEMA4D, SEMA4F, SEMA5B, SEMA6D, SENP6, SEPTIN11, SERF2, SERINC2, SERPINB2, SERPINB9, SERTAD1, SERTAD4, SETMAR, SEZ6, SF3B1, SFRP1, SFT2D1, SFT2D2, SGCB, SGSM1, SH3GL2, SH3GLB2, SHARPIN, SHB, SHC1, SHD, SHISA2, SHMT1, SHOC2, SIAH1, SIDT2, SIGMAR1, SIK2, SINHCAF, SIRT7, SKAP2, SLC11A2, SLC13A4, SLC18A2, SLC19A1, SLC20A2, SLC25A12, SLC25A16, SLC25A19, SLC25A20, SLC25A22, SLC25A29, SLC25A33, SLC27A1, SLC27A4, SLC28A3, SLC30A4, SLC30A7, SLC31A1, SLC31A2, SLC35A3, SLC35C1, SLC35E2B, SLC35F5, SLC37A3, SLC38A12, SLC38A2, SLC38A3, SLC39A1, SLC39A13, SLC39A14, SLC39A5, SLC40A1, SLC43A2, SLC43A3, SLC44A2, SLC45A4, SLC46A1, SLC46A2, SLC49A4, SLC52A3, SLC5A1, SLC5A10, SLC5A12, SLC5A8, SLC68A1, SLC6A12, SLC6A14, SLC71A2, SLC7A6, SLC7A6OS, SLC8B1, SLC9A6, SLCO1A2, SLCO2B1, SLMAP, SLX1A, SMAD5, SMAD9, SMAP2, SMARCA1, SMG5, SMO, SMPD3, SMPD4, SMYD1, SNAP23, SNAPC1, SNU13, SNX10, SNX18, SNX24, SON, SORBS2, SORL1, SOX5, SP1, SP2, SPAG11B, SPAST, SPDEF, SPG21, SPIC, SPN, SPOCK2, SPON1, SPOP, SPRY1, SPSB1, SPTLC2, SRP14, SRRT, SRSF10, SRSF2, SRSF6, SS18L1, SSH3, ST13, ST3GAL6, ST6GAL2, ST7, STAC, STARD7, STAT1, STIM1, STIM2, STIP1, STK38, STK4, STMN1, STMN3, STOM, STON1, STRA6, STRADB, STRIP1, STX7, STXBP5L, SUB1, SUCLA2, SUPV3L1, SUSD2, SUV39H1, SV2A, SWAP70, SYNDIG1, SYNDIG1L, SYNGR1, SYNGR2, SYNGR3, SYNJ2BP, SYNRG, SYPL1, SYT1, SYT11, SYT13, TACR2, TADA3, TAF4, TAF6, TAF8, TAL1, TALDO1, TAMALIN, TAPBP, TATDN3, TAX1BP3, TBC1D14, TBC1D20, TBC1D22B, TBC1D4, TBCC, TBCEL, TBL1XR1, TBX18, TBX21, TCEA2, TCEANC2, TCF7, TCTA, TDG, TECTB, TENT4A, TEX261, TFE3, TGM2, THAP3, THAP6, THBD, THNSL2, THRSP, THY1, TICRR, TIMM17B, TIMM22, TIMM8A, TIMM8B, TJP2, TKFC, TLCD5, TLK2, TM4SF4, TM6SF2, TM7SF2, TM7SF3, TMBIM1, TMC6, TMCC2, TMED9, TMEM101, TMEM109, TMEM115, TMEM120B, TMEM138, TMEM143, TMEM14A, TMEM161A, TMEM198, TMEM215, TMEM229B, TMEM35B, TMEM37, TMEM38A, TMEM42, TMEM45B, TMEM54, TMEM62, TMEM63A, TMEM92, TMEM98, TMOD1, TMUB2, TMX2, TMX3, TMX4, TNFRSF1B, TNFRSF21, TNK2, TOM1, TOM1L1, TOM1L2, TOMM34, TOPORS, TOR3A, TP53, TP63, TPD52L2, TPM2, TRAP1, TRIB2, TRIM2, TRIM21, TRIM44, TRMT10A, TRPA1, TSEN2, TSKU, TSNAX, TSPAN14, TSPAN15, TSPYL1, TSTD1, TTC1, TTC13, TTC19, TTC22, TTC33, TTYH2, TUFT1, TUT7, TXNRD1, TYK2, UBA5, UBE2D2, UBE2G1, UBE2G2, UBE2L3, UBR7, UBTD1, UCN3, UFD1, UGT3A1, UGT8, UHRF1, ULK1, UNC119, UNC13D, UNG, USH1C, USP10, USP11, USP18, USP22, USP27X, USP39, USP46, UTP11, UTP6, VAMP8, VASP, VAT1, VAT1L, VAV3, VILL, VMA12, VMAC, VOPP1, VPS33A, VPS41, VPS50, VPS52, VSIG10, WARS1, WASF2, WDR20, WDR43, WDR81, WDR89, WFIKKN2, WIPF1, WIZ, WSB2, WWP2, XBP1, XPO7, YAF2, YARS2, YBEY, YBX2, YEATS2, YES1, YIPF3, YIPF6, YJU2, YPEL1, YTHDF1, YWHAB, ZACN, ZBTB5, ZBTB6, ZC3H10, ZC3H12A, ZC4H2, ZCCHC17, ZDHHC16, ZDHHC18, ZDHHC2, ZFAND1, ZFAND3, ZFX, ZFYVE16, ZFYVE27, ZGPAT, ZHX1, ZMAT4, ZMYND11, ZNF135, ZNF148, ZNF180, ZNF189, ZNF19, ZNF236, ZNF292, ZNF317, ZNF346, ZNF383, ZNF391, ZNF408, ZNF423, ZNF48, ZNF502, ZNF691, ZNF750, ZNF75A, ZNF75D, ZNF784, ZNF830, ZNRF1, ZPBP2, ZRANB3, ZSCAN12, ZZZ3
